Paper: PMC10635162
Gene lists read by software from the paper's tables and supplementary files (Rummagene). Names were converted to human gene symbols, whatever the organism studied; row order is not kept.

Column: media-3.xlsx-xenium_human_breast_cancer_fdro-gene
Genes (311): BASP1 REXO4 GPR183 LYZ CCL5 FSTL3 KRT8 HOOK2 CXCL16 JUP HOXD9 CTH IL3RA FBLN1 C5orf46 SLC25A37 SNAI1 MDM2 PCLAF SEC24A ACTG2 ANKRD30A CXCR4 LGALSL SSTR2 CD80 KRT14 TAC1 SOX18 KARS1 TUBA4A IGSF6 RHOH SERPINB9 ESM1 PTGDS LILRA4 TACSTD2 AQP1 DNAAF1 CD3G KLRF1 MMP12 GLIPR1 BTNL9 CRISPLD2 MMP2 IGF1 TIGIT KRT7 TCIM TNFRSF17 CXCL12 AKR1C3 SMS LPL CD8B FBLIM1 SPIB APOBEC3A GZMB USP53 HPX CCDC80 ERN1 PDK4 KLRB1 SERHL2 SFRP4 KDR SEC11C IL2RA CD1C NARS1 CCR7 CDC42EP1 APOBEC3B CD274 TOMM7 PDCD1LG2 DSP TRAF4 SH3YL1 LDHB CD69 APOC1 CD27 EPCAM FOXC2 POLR2J3 WARS1 AVPR1A PELI1 COXFA4L3 SELL HAVCR2 ZNF562 FCER1A MZB1 ZEB2 LAG3 RAMP2 KLRD1 ITGAM CYRIA FAM107B S100A14 CTSG OCIAD2 SQLE TCEAL7 GATA3 ITGAX OPRPN PIM1 KRT16 VOPP1 CD86 NKG7 LEP PDE4A CD14 FOXA1 LY86 GJB2 RUNX1 TPD52 KIT MMRN2 C6orf132 CCDC6 ALDH1A3 RAPGEF3 SERPINA3 TFAP2A AIF1 TCF4 TCL1A FCER1G CD19 PPARG RTKN2 CD4 HOXD8 LRRC15 FLNB THAP2 CD79B ADGRE5 CD3E GZMA CTLA4 EIF4EBP1 KRT6B IL7R PTN RORC CCL8 CLDN4 PRF1 HMGA1 CYP1A1 CPA3 PDGFRA LIF VWF ESR1 ADH1B SOX17 CTTN EGFL7 MLPH CENPF KRT23 DAPK3 MKI67 BANK1 AGR3 CCL20 COXFA4L2 CD83 CYTIP CLDN5 LARS1 MUC6 DMKN CD9 C1QC GNLY PCOLCE LYPD3 CLCA2 OXTR ADIPOQ SLAMF7 UCP1 ELF5 SFRP1 HDC TIMP4 PECAM1 LUM MS4A1 ACTA2 MNDA ERBB2 CD247 KRT5 PIGR DPT CEACAM8 BACE2 EGFR CDH1 MPO TCF15 SCD ZEB1 CD68 CRHBP SLC4A1 ITM2C LTB CD3D ABCC11 SMAP2 CCND1 CD93 ANGPT2 AKR1C1 GZMK PLD4 CXCL5 AR RAB30 SLAMF1 CD163 DUSP2 CAV1 DUSP5 TRAPPC3 MRC1 PDCD1 TRIB1 ENAH DNTTIP1 TMEM147 ADAM9 ANKRD29 PGR C1QA PTPRC EDN1 TYROBP S100A4 IL2RG FGL2 DERL3 CLEC14A MYLK CCPG1 CLIC6 TIFA LPXN PTRHD1 KLF5 NPM3 TUBB2B DST KLRC1 MMP1 SDC4 ELF3 CSF3 STC1 SRPK1 NCOR2 FCGR3A SVIL CEACAM6 MYO5B ANKRD28 TPSAB1 CAVIN2 FOXP3 EDNRB CD79A C2orf42 TENT5C MYBPC1 AQP3 KRT15 FASN TOP2A NOSTRIN SLC5A6 DSC2 SCGB2A1 S100A8 PRDM1 MAP3K8 MEDAG PDGFRB CX3CR1 POSTN CLEC9A CD8A AHSP MYH11 NCAM1 TCF7
